Paper: PMC12590920
Gene lists read by software from the paper's tables and supplementary files (Rummagene). Names were converted to human gene symbols, whatever the organism studied; row order is not kept.

Column: EJI-55-e70084-s002.xlsx-Up-Name; EJI-55-e70084-s002.xlsx-Up-Gene_ID; EJI-55-e70084-s002.xlsx-Up-ENSEMBL
Genes (250): ACOXL ACSL6 ADTRP ANKS1B ANXA8 AQP3 ARHGAP44 ARNT2 ART3 ATOH8 ATP8A2 BCL2L11 BFSP1 BFSP2 BHMT BICC1 BIK BIVM-ERCC5 BORCS8 BTNL8 C11orf86 C20orf204 CAPN11 CCDC80 CCL22 CCNI2 CCR1 CCR10 CCR2 CCR3 CCR4 CCR5 CCR8 CCRL2 CD160 CD27 CD300A CD79A CDC20B CDC50B CDCP1 CDH1 CEBPD CEMIP CFAP44 CFI CGN CHRNA6 CLEC7A CLN6 CLNK CMTM8 CNTNAP1 CPNE5 CPNE7 CPVL CX3CR1 CXADR CXCL10 CXCR3 CXCR6 CYB5D1 CYP2B6 DAPP1 DIRAS3 DOCK1 DPY19L2 ECEL1 EEPD1 EGLN3 EID3 ELAC1 EML5 ENPEP EPGN EPHA1 EPHB1 EPHB3 EPSTI1 ESM1 F5 FAAH2 FAM110C FAM149A FAM171A1 FGD2 FILIP1L FN1 FOXB1 FOXD4L1 FOXP3 FRMPD3 FUT7 FXYD2 FXYD6-FXYD2 GBP6 GDAP1 GJB2 GJB6 GLYCTK GNB4 GOLGA8Q GOLGA8T GPNMB GPR101 GPR34 GPR87 GREM2 GTF2IRD1 GZMK H4C14 HEMGN HHLA2 HKDC1 HNF1B HRH2 HRH4 HSPE1-MOB4 HSPG2 HTRA1 IGF1 IKBKE IL17RC IL2 IL21 IL3 IL4 ITGA3 ITGA6 JCHAIN KBTBD11 KCNA2 KIAA0825 KRTAP29-1 L3HYPDH LGALS14 LGI2 LGMN LINGO1 LRG1 LRRC1 LRRC32 LRRIQ3 LSR LTB LUC7L LY6G5B MAGI1 MAK MAP10 MAP7 MB MDP1 MGAT3 MPO MSMP NAPSA NCF1 NCF2 NEFL NEK8 NLRP6 NMU NRN1 NT5E ODAPH OPCML OR2A7 OSBPL1A P2RY14 PACSIN1 PAWR PAX5 PI16 PICK1 PIWIL2 PKIG PLGLB2 PLXNA2 PNPLA5 PP2D1 PRSS2 PVRIG RAB19 RAB20 RASSF8 RBM3 RHOU RIMS2 RIMS3 RIPK3 RLBP1 RLN2 RSAD2 S100A14 SEMA5A SFN SGSM1 SH2D3A SH3BP5 SLC13A3 SLC28A3 SLC6A17 SMIM35 SMIM43 SMPD3 SNCB SOAT2 SOX4 SPINK2 SRSF6 SSTR3 ST6GALNAC3 STK36 STYK1 SURF2 SYNJ2BP SYNJ2BP-COX16 SYNPO2 TIMD4 TMEM213 TMEM229B TMEM63A TMEM98 TMPPE TMPRSS11E TNFRSF19 TNFSF8 TNIP3 TOP6BL TP53I3 TPCN2 TRAT1 TREML2 TRIB2 TRPM6 TRPV3 TSHR TSPAN18 TXK USP40 USP43 VSTM4 WSB1 XAF1 ZNF345 ZNF469 ZNF583 ZNF594 ZNF66

Column: EJI-55-e70084-s002.xlsx-Down-Name; EJI-55-e70084-s002.xlsx-Down-Gene_ID; EJI-55-e70084-s002.xlsx-Down-ENSEMBL
Genes (203): ACTN1 ALDH2 ANGPTL4 AOC2 APLP1 APOC1 ARHGEF40 ASIC1 ASIC3 ASS1 ATP12A BAHCC1 C2 CABP4 CACNA1F CALY CAMSAP2 CAPN5 CBS CCDC3 CCDC74A CCL23 CD248 CD68 CDC42EP5 CDH17 CDH24 CDH3 CDRT4 CERCAM CFAP45 CHAC1 CLSTN2 COL10A1 COL27A1 COL4A1 COL8A1 COXFA4L2 CPA6 CPT1C CST3 CTH CTSL CYP1A1 CYP27B1 DCHS1 DGAT2 DNAH17 DPYSL4 DRAXIN DYSF EFEMP1 EGFL7 EIF3CL EIF4EBP3 ELFN2 F8A2 FAM114A1 FAM13A FBXO24 FCER2 FERMT2 FFAR3 FSCN1 FUT5 FZD2 GAL3ST1 GALNT14 GATM GCK GLIS2 GNG4 GPR153 GRIN2C GRIN2D HHIPL1 HIC1 HOMER3 HSF4 HSPB1 ICAM4 ICAM5 IFIT1 IFITM10 INSR IQSEC2 ITGA11 ITGB4 JAM2 KANK2 KCNN1 KDELR3 LAMA5 LGALS12 LRP1 LRP11 LRRC75B LRTM2 LYNX1 LZTS1 MAP1A MAP1B MAPK8IP3 MATN4 MDK MEIS2 MEIS3 MMP10 MMP11 MMP17 MMP2 MTSS2 MUC12 MXRA8 MYO1A NCS1 NDNF NDRG1 NECTIN1 NEURL1B NFATC4 NID1 NKD2 NLGN2 NMUR1 NOL3 NOTUM NPW NSUN7 NUAK1 NXPH4 NYNRIN OPLAH P2RX1 P3H3 PACSIN3 PANX2 PHLDA2 PLAUR PMCH POPDC1 POPDC3 POU6F1 PPP1R14C PRG2 PRR5-ARHGAP8 PRRT2 PTPRN PYCR1 QPRT RAET1G RASGRP4 RCN3 RCOR2 RHCE RHOB RIN1 RIPK2 RORB RPS6KA2 RRAD SCT SELENOM SEMA3F SERPINE2 SEZ6L2 SHB SIX4 SLC12A8 SLC29A4 SLC30A3 SLC6A4 SLCO2B1 SORCS2 SPARC SPARCL1 SPTBN5 SRRM3 STON1 TBC1D16 TBXA2R TCEA3 TCP10L TGM2 TINAGL1 TMEM150B TMEM38A TMEM59L TMEM63C TMOD1 TNS1 TNXB TOX2 TP53I11 TPBGL TPSB2 TSC22D3 TSKU ULBP1 ULBP2 USHBP1 WFDC5 WNT2B

Column: EJI-55-e70084-s002.xlsx-Top_20_UP_and_down-Gene_ID; EJI-55-e70084-s002.xlsx-Z-score_calculation-Name; EJI-55-e70084-s002.xlsx-Z-score_calculation-Gene
Genes (40): ACTN1 CCR2 CCR4 CD27 CD68 CERCAM CTH CXCR3 CXCR6 DAPP1 FCER2 FILIP1L FOXP3 FSCN1 FUT7 GZMK HSPB1 IKBKE KDELR3 LGMN LRP11 LTB NCS1 NT5E PACSIN1 PHLDA2 PYCR1 QPRT RASGRP4 RBM3 RCN3 RHOB RIMS3 RIPK2 SERPINE2 SH3BP5 SRSF6 STYK1 TMEM59L TSC22D3
